Source: Rummagene, which extracts columns of genes from supplementary tables. Genes are given as human symbols even where the study used another organism, and not in the table's order.

Genes (13): NGF, TEX19, ISM1, HPD, NTRK3, TERT, HMOX1, HEY2, ACKR3, INSYN2A, DHRS2, CXCL3, SLC16A12
Column: 41598_2024_54707_MOESM21_ESM.xlsx-Part_A-Ensembl; 41598_2024_54707_MOESM21_ESM.xlsx-Part_A-name

Genes (75): PIEZO2, NOG, CYP26B1, ADAMTS5, VIT, H1-0, ITGB4, PDGFRA, PSD4, PRDM5, NEDD9, APOBR, TRDN, RANBP3L, SYCP2, BMF, FRMD3, HPGD, FILIP1L, TACR2, PAPPA, COLEC10, SEMA6A, FRMPD3, TP53INP1, SLC5A3, GPRIN3, ITGA8, CA11, KIT, FBXO2, ELSPBP1, ANKFN1, ARL10, SLA, FNDC4, FOLR1, DAPP1, CYGB, CCT6B, SELENOP, SPRY4, PARM1, HSD11B1, H3C6, CLDN1, TRIM46, EHF, JUP, S100A4, SLC45A1, FAM117B, CD7, CLEC7A, HMX2, CLEC3B, CNTNAP2, ZNF853, H2BC11, BAMBI, PLPPR3, HS6ST3, TSPAN11, PIK3IP1, SCN3A, ITGB8, RARRES2, MYH15, CYP27C1, RAB17, FPR3, RARRES1, PLSCR4, ARHGEF37, BBOF1
Column: 41598_2024_54707_MOESM21_ESM.xlsx-Part_B-Ensembl; 41598_2024_54707_MOESM21_ESM.xlsx-Part_B-name

Genes (17): EMILIN2, HPD, NECAB2, UFSP1, DEPP1, NTRK3, H2BC9, NIM1K, ZP1, ACKR3, CPA5, NGF, DYNC1I1, RGS5, GRHL1, DLG2, TLCD4-RWDD3
Column: 41598_2024_54707_MOESM21_ESM.xlsx-Part_C-name

Genes (69): TUFM, RPL27, ARHGEF37, LOC730098, IFI35, CACNA1E, NUDC, MYH15, NAA40, FAM117B, KLHDC7A, FRAS1, MAPK11, SFSWAP, ADAMTS5, SHOC1, RUNDC1, DENND6B, RTN2, PROCA1, POMT2, IPCEF1, RAB17, SEC13, MAP2K2, PANX2, HIPK2, SELENOP, FZD2, TATDN2, GPR19, CLEC7A, PLXNB2, ECHS1, CLDN1, SUPT6H, NEK8, NDUFB11, SUN2, FAM20B, OTUB1, GPX4, TMEM171, FDXR, ZBTB7A, RARRES1, S100A4, GBF1, COX8A, SBF1, LSM1, PCSK2, BAK1, VPS37B, RBM17, TOR3A, RANBP3L, KIT, TRAF4, CYSTM1, CFAP410, FRMD3, ABCB9, PSD4, ANKFN1, IRAK2, TMED8, PIAS4, H1-0
Column: 41598_2024_54707_MOESM21_ESM.xlsx-Part_D-Ensembl

Genes (68): ECHS1, ABCB9, POMT2, GPX4, PANX2, IPCEF1, NEK8, ARHGEF37, PLXNB2, PROCA1, S100A4, SHOC1, COX8A, SELENOP, FZD2, FAM117B, PCSK2, MAP2K2, ADAMTS5, RBM17, DENND6B, LSM1, IFI35, TRAF4, TUFM, GPR19, FAM20B, TMEM171, GBF1, SUN2, TATDN2, PIAS4, NDUFB11, PSD4, ZBTB7A, H1-0, SBF1, CACNA1E, FRMD3, RARRES1, VPS37B, ANKFN1, CLDN1, KLHDC7A, CYSTM1, SEC13, OTUB1, HIPK2, FDXR, NAA40, BAK1, SUPT6H, TMED8, CLEC7A, MYH15, RUNDC1, RTN2, RAB17, FRAS1, TOR3A, IRAK2, RANBP3L, KIT, RPL27, CFAP410, MAPK11, SFSWAP, NUDC
Column: 41598_2024_54707_MOESM21_ESM.xlsx-Part_D-name

Genes (436): KIT, MYL5, ZNF345, AGA, QTRT1, LMF2, MLC1, ANKHD1-EIF4EBP3, ARPIN, WDR31, LRCOL1, TMTC4, SPATA31H1, ZNF837, GDAP1, KHK, ZRANB3, ADAMTS5, HDHD2, ADAM11, ZFP62, ECI1, LMF1, ACTR1B, TCN2, TTC6, PAQR4, MTMR9, TMTC2, BCKDHA, SLC25A10, STS, H2AX, PLB1, TLE6, ADTRP, DNAJA4, LRRC28, PSMB8, ST6GALNAC3, KRCC1, UCN2, GGPS1, GGT5, TMEM107, PLA2G12A, TTLL1, SLC29A2, C2orf92, ZNF547, ITGA8, WDR13, H6PD, NAGA, TMEM276, SLC67A1, EBF4, TP73, ZNF879, HOMEZ, PIGQ, APLF, BCAN, CCS, CREB3L4, OPLAH, COA5, ASB16, ALDH16A1, ZDHHC22, EFR3B, RARRES1, PCK2, MYO1F, PGGHG, RAB3IP, SEMA5A, MORN1, ZNF852, ACBD4, CDHR2, ZRANB2, NT5M, LRRCC1, SFXN2, TSPAN1, TMEM256, DHRS2, LHPP, GLIPR2, CLYBL, DOCK1, PYROXD2, ZNF575, GDF11, NXPH3, MMP19, ZNF497, ZNF554, ZC3H11A, UBE2G2, LCA5L, CERS5, TMEM106A, MXRA5, LAMB4, PSPN, LY6G5C, SBSPON, RRP7A, FAM149B1, PHOSPHO2, TP53I3, SH2D3A, ACSM3, GINS4, EFHD1, ARSA, CARF, SMIM14, BBS2, ZNF672, RETSAT, SHC3, MELTF, TMEM37, PPCS, D2HGDH, CGN, ORAI3, CDH15, FBF1, REX1BD, EML6, DONSON, SLC22A4, ACSS1, IL17RB, RFXANK, TSPAN11, MAPDA, PYGO2, IL12RB1, RHBDL3, TINF2, CCT6B, PYCR3, IDUA, ATG16L2, NIT1, AK9, ITGA1, ZNF517, DNAJC28, TLCD1, GGCX, ACP2, PEX11G, TRDN, STK4, PABIR3, EEFSEC, ZDHHC2, TMEM86A, CHURC1, FAM86B1, PHF7, HINT2, FBXW10B, DLX3, HOOK2, CBS, ZC3H6, SEMA6C, RNF32, RASGRF1, HGSNAT, MXRA8, THTPA, FBXO43, REEP1, PIGV, LRRC46, PADI3, TMEM53, GAB3, ETHE1, DHRS1, GPR19, DIPK1B, LMTK1, MLYCD, ZBTB26, CADPS2, HMGCL, ABCA7, RGL3, EXOC7, PELI3, SLC16A13, KCNAB3, ADCK1, CCDC159, NEK11, TRIOBP, ALDH3A1, TAF15, CYB561A3, PPP1R3E, NATD1, C5, DNAI4, EEF2K, CYP7B1, TMEM168, FANCI, SUMF2, FAAP100, NUDT18, ABHD11, PAPSS1, CYB5D2, PKD2, HR, TIMELESS, RASGRF2, HSD17B8, PSCA, PCDH7, CFAP119, PIGP, CDCA7, MEIS3, SARM1, JMJD4, IZUMO4, TRANK1, CFAP157, ERMAP, FAM161A, RHPN1, GAMT, CFAP54, ROPN1L, SPATA32, GSTZ1, BMF, CLN6, CFAP44, ATP7B, NUDT8, TTPAL, PIGZ, AGRN, SPAG4, SSTR2, CATSPER2, LIAT1, INKA2, RAB36, ZNF302, ANKRD24, CENPI, IPO9, MUC1, GLB1L, OGG1, SLC5A11, PJVK, TRDMT1, B9D1, SRBD1, FDXR, FBXL13, MXD3, GPR155, PRODH2, GSDME, FER1L5, MAGIX, METTL25, SAMD15, DUS4L-BCAP29, C2CD4C, ACCS, TEKTIP1, CYP4V2, NRBP2, SIAE, RAB26, GIPR, PCLO, RAB9B, C5orf15, CCDC183, MPI, CCNE2, ABI3BP, PHOSPHO1, C15orf40, NECAB3, AGBL2, RDM1, EMILIN1, ZNF185, NPTX1, NEB, RMND5B, ADRB2, DMAC2L, CHRM4, G6PC3, CRYL1, PSKH1, SAMD11, ABHD14B, IFI35, OCEL1, ZNF713, RTL10, AKR1A1, RABL2B, BFSP1, SCNN1A, CUL7, SBK1, VIT, CCDC122, DBNL, MVD, RNF215, SYNC, TMEM63A, FANCL, EGR2, KIF25, BTBD19, RPS6KA2, CYS1, SLC38A3, LDLRAD4, NANOS1, SHC2, EFCAB11, ID2, FAM111B, FAM227B, VIPR2, PPM1L, C10orf143, TMEM129, IRF7, CASKIN1, CYP4F11, FABP3, B3GALT9, LYRM7, TRMT9B, ATP8A1, P2RX6, IL31RA, GALK1, SLC47A2, PRAF2, TMSB15B, MEGF6, MOB3B, PLEKHN1, PIGF, C1RL, CORO1A, MTURN, KCTD17, YPEL1, CACNA1E, EFCAB6, TP53INP2, RALGPS1, MAN1C1, SLC30A3, CNPY4, SLC25A35, METTL27, RRM2, LOC102723996, PHTF1, ST6GAL1, LRRC20, TMEM254, TTC12, SLC26A1, TXNRD3, KREMEN2, MROH8, HLA-F, CCDC171, PARP12, ZNF32, RABL2A, SMIM11, SYNE2, HGH1, SLC18B1, GALNT12, ENOX2, MTG1, MRFAP1L2, GAA, FLG, PTK2B, IDNK, SSPN, ID4, UCP2, ZNF75D, TLE2, DHRS4L2, CAT, STOX1, KLHDC2, FUT2, GPRASP1, DVL2, SYNDIG1, CCDC71, SEMA6A, ANAPC7, LRRC73, CHMP6, KATNAL2, SLC33A2, SPATA6, TSPAN6, DENND6B, RABAC1, FAM222A
Column: 41598_2024_54707_MOESM21_ESM.xlsx-Part_E-Ensembl

Genes (437): ABHD11, B9D1, MOB3B, ZNF713, TRDMT1, RFXANK, RPS6KA2, PAQR4, GLIPR2, CFAP54, PHOSPHO2, SLC25A35, CDCA7, PYROXD2, HSD17B8, MLC1, ETHE1, SH2D3A, UCN2, CYB561A3, TSPAN1, ORAI3, SFXN2, EFHD1, CCT6B, PABIR3, CHURC1, KATNAL2, CRYL1, FAM111B, IL31RA, KCNAB3, IFI35, ARSA, PIGZ, NPTX1, FBXO43, D2HGDH, NIT1, GALNT12, RHBDL3, ZNF852, PLA2G12A, SYNE2, HINT2, SCNN1A, AGA, CFAP119, OGG1, MTURN, MMP19, NXPH3, CGN, RTL10, ZNF554, BCKDHA, ZNF497, CDHR2, ARPIN, TMEM63A, LRRC28, TP73, LHPP, OPLAH, LRRC46, RRM2, ST6GAL1, PPCS, KRCC1, TRDN, PTK2B, SLC47A2, PSKH1, ZBTB26, GINS4, CBS, NEK11, ELFN2, ZNF75D, BTBD19, MLYCD, TSPAN11, GSTZ1, KCTD17, IZUMO4, FER1L5, LMF1, PHOSPHO1, IL17RB, RGL3, DHRS1, GALK1, INKA2, IDUA, CCDC171, BMF, MTG1, CARF, PYGO2, PADI3, KIT, SBSPON, ZNF345, ADAMTS5, SBK1, EFCAB6, H2AX, SLC38A3, CUL7, TLE6, SMIM14, GGT5, SLC30A3, ZDHHC22, FUT2, NAGA, ACTR1B, DBNL, TMEM254, FAM161A, TINF2, TTC12, OCEL1, DIPK1B, PPP1R3E, PCLO, FLG, C5orf15, REEP1, METTL27, NUDT18, SHC3, PRAF2, C10orf143, TMEM86A, TRIOBP, CYP7B1, SSPN, APLF, ST6GALNAC3, PEX11G, GPR155, CACNA1E, NEB, LMF2, SSTR2, MROH8, SLC33A2, HGH1, CCDC71, PIGF, ID2, GGPS1, PYCR3, UCP2, CATSPER2, RAB9B, RARRES1, FBXW10B, STOX1, TEKTIP1, TLE2, SRBD1, NECAB3, CLYBL, ADCK1, ADRB2, LRRC73, SYNDIG1, TMEM106A, VIPR2, FDXR, MORN1, PLEKHN1, DNAJC28, ROPN1L, DNAJA4, ATG16L2, EXOC7, GAA, KREMEN2, CYB5D2, FAM222A, DENND6B, MXD3, SPATA31H1, ZNF672, ZNF517, MYL5, CERS5, CENPI, KLHDC2, RAB26, ACSS1, MPI, IDNK, LIAT1, RASGRF1, SPAG4, IRF7, ZFP62, ANAPC7, RABL2A, FBF1, PRODH2, ZNF575, TMEM107, FABP3, NUDT8, PLB1, GIPR, DLX3, MXRA8, MAGIX, PCDH7, ALDH16A1, DONSON, PARP12, PELI3, ZNF837, CHMP6, RNF32, SEMA5A, C5, CDH15, ACCS, TXNRD3, RETSAT, FAM227B, EFCAB11, MEGF6, CLN6, WDR13, YPEL1, TRMT9B, FBXL13, ID4, CAT, RHPN1, MEIS3, WDR31, KIF25, TSPAN6, GLB1L, CNPY4, LRCOL1, ADTRP, CADPS2, GGCX, DOCK1, LRRCC1, ABHD14B, LMTK1, IL12RB1, CASKIN1, ERMAP, LAMB4, GPRASP1, TTPAL, ZRANB2, BCAN, METTL25, ZNF879, BBS2, FAM86B1, ACP2, ABCA7, ITGA1, TMEM37, NRBP2, B3GALT9, G6PC3, GDF11, MUC1, DMAC2L, PKD2, ATP8A1, SLC26A1, TMEM129, CORO1A, TTLL1, DUS4L-BCAP29, ADAM11, GDAP1, THTPA, LYRM7, AKR1A1, MAPDA, TMEM168, HDHD2, VIT, EML6, FANCI, TMEM256, HLA-F, C2orf92, MAN1C1, TMSB15B, LY6G5C, BFSP1, CCDC159, IPO9, C1RL, HOOK2, EGR2, TP53INP2, SYNC, RDM1, LCA5L, ALDH3A1, EEFSEC, RAB3IP, SLC29A2, MELTF, AGBL2, RALGPS1, MYO1F, ZNF185, PSPN, PHF7, TMEM53, REX1BD, CCNE2, CFAP44, PIGQ, KHK, PJVK, TIMELESS, NT5M, GAMT, AK9, SLC22A4, C15orf40, CYS1, EEF2K, COA5, ASB16, FAAP100, HMGCL, P2RX6, ABI3BP, SPATA32, ZNF302, ZNF547, AGRN, GAB3, SLC16A13, FAM149B1, ACBD4, PPM1L, ZNF32, DNAI4, ACSM3, SHC2, CCS, PSMB8, SAMD15, DVL2, NANOS1, RABL2B, SARM1, MVD, STS, TRANK1, SLC5A11, RASGRF2, SMIM11, RNF215, CCDC183, ZDHHC2, GSDME, TCN2, PSCA, SIAE, DHRS4L2, EMILIN1, TMTC2, TAF15, SAMD11, QTRT1, FANCL, PIGP, TMEM276, ZRANB3, SEMA6C, TLCD1, RRP7A, RMND5B, GPR19, RABAC1, DHRS2, SEMA6A, CYP2D7, EBF4, PAPSS1, PCK2, SLC67A1, PGGHG, CHRM4, TTC6, SUMF2, TP53I3, STK4, SPATA6, C2CD4C, UBE2G2, NATD1, LRRC20, TMTC4, LDLRAD4, SLC25A10, CYP4V2, ITGA8, MXRA5, HOMEZ, ZC3H11A, CREB3L4, MTMR9, CFAP157, ENOX2, ARMCX5-GPRASP2, RAB36, ANKHD1-EIF4EBP3, ANKRD24, H6PD, PHTF1, JMJD4, HGSNAT, CYP4F11, HR, CCDC122, EFR3B, ZC3H6, ATP7B, ECI1, SLC18B1, PIGV
Column: 41598_2024_54707_MOESM21_ESM.xlsx-Part_E-name

Genes (120): PTBP2, VARS2, VWA5B2, HSD11B1, ZDHHC6, MCC, ICAM1, FERMT3, PLAG1, NPIPB11, PTPRE, PLEKHS1, NR1D1, CD7, FBXO36, TMEM81, AMH, LAMB3, FOSB, ZNF202, MAPK13, H2BC21, NEIL1, DRD4, SOX6, IL18, TNIP3, NBPF11, PILRB, PRPF38B, KCNJ14, IRAK2, REC8, U2AF1, PTPRR, P2RY11, DUSP4, DEPDC7, ZNF165, PRKAA2, IL1B, CXCL8, CACNA2D2, NGFR, GDPD3, TDRP, ETV5, APOE, GNRH1, ARHGDIB, H2BC4, MFNG, ITGA2, ADM5, PRPF39, DOK3, TCAP, H2BC8, ASGR1, TLCD4-RWDD3, CHMP4A, H1-2, RHBDL1, MYSM1, EHF, GDF15, H2BC12, C11orf86, GP1BA, H2BC11, GOLGA7B, TCAF2, S100A1, PRP4K, IL16, MSS51, TACR2, UCN, PRPF3, GREB1, LAG3, C3AR1, TINCR, SERPINB2, IRF9, AOC2, CHKB, DCAF4L1, KRT15, TOP3B, G0S2, NOP2, CMYA5, SYCP2, SNX32, PLAC9, CDHR5, AGT, STYK1, SUGCT, CHAD, HDAC10, SLC22A15, SLC25A34, RTL3, LCP1, PDE1C, KLHL38, PLPPR3, CAPG, SGSM3, QRFP, ZIC5, VGF, TNXB, OVGP1, H2BC5, ATP2A1, C20orf204, ZBED6
Column: 41598_2024_54707_MOESM21_ESM.xlsx-Part_F-name

Genes (544): WDR13, NEK11, PBXIP1, GAB3, SERHL2, KIT, CABP4, PNRC1, TAF15, WDR31, TMEM53, IL21R, AKR1A1, CCS, SCN3A, HOXA13, SPATA24, TMEM276, ALDH3A1, TIGD2, RPS6KA2, VSIG10L, ERMAP, ZNF575, ETFBKMT, RETSAT, C5orf15, SELENBP1, DLK2, SLC29A2, REXO5, NUDT8, PPM1M, NT5M, NUSAP1, DHRS4L2, MEGF6, PMEL, NIT2, REEP2, RABL2B, RGL3, TNFSF13, CUL7, STOX1, MPI, TMEM256, ZFP62, MLC1, TMEM8B, PARP12, ANAPC7, CFAP44, NRBP2, C14orf132, TXNRD3, SLC18B1, MASP1, MRFAP1L2, GMPR, FAM161A, ZNF517, CNPY4, ECI1, ORAI3, LRATD2, TMEM86A, PLA2G12A, ADAMTSL4, AK9, CAT, XNDC1N, ACTR1B, FAM149B1, DMBX1, RTL10, HINT2, HES4, ZRANB2, RRM2, CDK5R2, SAMD11, SLFN5, HR, SAMD15, MEIS3, AGA, TMSB15B, MAST1, PCED1A, TSPAN10, USP51, GGPS1, C2orf92, METTL25, SYNDIG1, TRPM3, EFCC1, H2AX, CLYBL, CSPG5, THTPA, TMEM117, SHC2, EFR3B, TLCD1, SLC33A1, RAB9B, PCSK6, DLG2, H6PD, CDKN1A, HAUS3, GRHL1, C1orf53, PGGHG, AKAP5, KLHDC2, INKA2, SLC24A1, ZNF583, RHPN1, FANCL, RASGRF2, TMEM141, ZNF345, CLEC3B, SLA, COLEC10, NMRK1, CYS1, DPY19L3, RASL11A, LDLRAD4, TRAPPC5, ZNF879, ZBED1, RSPH3, ZNF821, SEMA6C, RAB26, DYNC1I1, SLC7A7, TMEM37, EFCAB6, TMTC4, TMEM187, CYP7B1, ZNF547, EML6, GALNT12, CCDC191, FBXW4, PLCD1, TLE2, FAM86B1, DLX2, C5, CDCA7, MAN1C1, ABHD11, TSNAXIP1, OASL, C20orf144, KRCC1, LRP11, ABCA5, APLF, CYP4V2, P2RX4, NAGS, SPATA31H1, SRBD1, HGSNAT, FPR3, SPAG4, PADI3, LMF1, LIAT1, SPATA9, CAPS2, ANO7, ACSS1, MTG1, DAPP1, ZNF302, KCTD11, NKD2, KLHL24, SMPDL3A, ZBED3, ZMYND10, EBF4, IL12RB1, STK4, DOCK1, ZNF775, SLC33A2, REX1BD, ADAM22, C15orf40, C5orf24, MXRA8, ETHE1, ACTA2, HOOK2, ZNF324B, YPEL3, PAQR4, GPRASP1, TP53INP2, PFKL, DNASE1L1, PYROXD2, ZNF181, CACFD1, CRYL1, KATNAL2, LRRC28, DHFR2, MORN1, COA5, SPNS2, USP27X, DONSON, ACCS, AARS2, LRRC73, ABHD14B, ADAMTS2, PPP1R3E, ZNF311, TRMT9B, NECAB3, HACL1, CYB561D1, NATD1, SRGAP3, CCNE2, SPRY3, DBP, BTBD8, TMEM129, ZBTB47, FBXL13, SEMA6D, BMF, SMIM14, TMEM150A, FLVCR2, B9D1, TP53I11, PIGQ, RDM1, DBNL, HFE, PPCS, GAMT, ABCA7, C10orf143, LEKR1, PIK3IP1, ID2, B3GALT9, EPM2A, CCDC33, PIR, CERCAM, DCAF16, THBS4, SLC22A4, ZNF32, UCP2, YPEL1, TPK1, MB, EFHD1, FCGRT, PXMP4, ARHGAP4, ADRB2, PRRT3, CLIP3, C18orf32, HMGN5, HOMEZ, RABL2A, ACBD4, GSTZ1, ABAT, MVD, LYRM9, ARPIN, JOSD2, ZDHHC16, P2RX6, ODAD4, METTL27, EFCAB11, SSC4D, CRPPA, ACSM3, ZNF19, MMP19, SMIM11, PAPSS1, CCDC159, TINF2, NREP, MROH8, TXNIP, ATP8A1, PABIR3, FUT2, TIMELESS, SPATA6, LCA5L, HMGCL, CYB561A3, NUDT18, TSPAN6, ICOSLG, ABI3BP, PTK2B, LRRCC1, NDUFAF3, PALM, TP53I3, ARSA, LRRC75A, MTHFR, HSD17B8, SEMA6A, UBE2QL1, ZNF554, IDNK, ADGRF3, MAPDA, CALHM5, PIGF, TMEM63C, ZDHHC2, PCK2, CCT6B, MCOLN3, TSPAN11, ZC3H6, MOB3B, CARF, SHC4, SUMF2, MTURN, SLC12A7, KHK, ATOH8, TLE6, ITGA8, BBS2, ZNF713, CATSPER1, MCEE, D2HGDH, ENHO, NIT1, CCDC171, SLC16A13, PIGZ, BIVM, ZDHHC24, CTNNBIP1, MMP24OS, GYS1, SPAG8, FRMD4B, RASGRF1, GGCX, KCNK6, PHTF1, CGN, GINS4, STRA6, GAA, CREB3L4, DLX3, MAP7D2, NAGA, LRRC15, CFAP157, CDH15, ACP2, PHF7, SLC27A1, SSTR2, ZNF846, NXPH3, UFSP1, PCED1B, RFXANK, GLIPR2, LHPP, SLC67A1, CCDC71, CENPI, C2CD4C, GDAP1, SEMA5A, MBLAC1, TRIM45, GLB1L, TMEM254, ANKHD1-EIF4EBP3, C1RL, TRNAU1AP, NIM1K, ASRGL1, TRIOBP, PSMB8, NEB, BBOF1, FER1L5, SLC26A1, ACOT11, DMAC2L, KCTD17, HGH1, DPY19L2, IDUA, CFAP418, SLC25A10, PELI3, DHRS4, FUCA1, FOLR1, MAFB, ZNF837, NUDT10, ELAC1, PARM1, CHRNB1, COPZ2, ST6GALNAC3, TXNDC16, MUC1, PSMB10, CCNO, SFXN2, TCN2, XPC, TMEM107, RNF215, SBK1, SYNE2, ZBTB25, TRAPPC6A, MXRA5, IPO9, IZUMO4, UCN2, BOK, FGFR3, FBXO2, TTLL1, ID4, FIBCD1, ADTRP, ENOX2, FBXW10B, EXOC3L1, GDF11, RAB36, FAAP100, FKBP2, LRRC20, ZNF471, HLA-DMB, NANOS1, FRAT1, GSDME, CHRM4, KCNN3, SPATA7, CALCOCO1, EGR2, CCDC40, ATG16L2, PRAF2, INCA1, PLB1, PYCR3, ADAM11, PIGV, HDHD2, NOTCH4, SIAE, ZNF852, PCLO, TP53INP1, CMTM1, BAMBI, LRRC37A3, ZNF672, SMAD9, PTPRN, KREMEN2, CHURC1, PTPRB, KIAA0825, PIGP, DVL2, GPR39, LMF2, CYB5D2, GABPB2, PYGO2, RALGPS1, TEKTIP1, MIMS2, GALK1, CA11, ZBTB26, DHRS1, SLC25A35, BCAN, TMEM52B, RAB40A, FAM227B, ASB16, OCEL1, RARRES1, PSKH1, CFAP54, TMEM106A, FAM13C, VIPR2, LEPR, LYNX1, FOXO4, HES7, HLA-F, CERS5, DACT3, PKD2, LAMB4, MXD3
Column: 41598_2024_54707_MOESM21_ESM.xlsx-Part_G-Ensembl

Genes (546): RSPH3, TRPM3, INKA2, PIK3IP1, CLEC3B, FLVCR2, FBXL13, CATSPER1, CGN, EGR2, TRAPPC6A, ZNF837, ZDHHC16, LEPR, SSTR2, TMEM86A, SPATA7, LRATD2, CMTM1, CALCOCO1, H2AX, PHTF1, LHPP, SYNE2, CFAP54, SEMA6A, RNF215, KCTD17, SLC29A2, WDR13, CYB5D2, CLYBL, KIT, HMGN5, CLIP3, CYB561A3, ZNF181, ZNF547, PIR, DYNC1I1, HR, TMEM8B, ADTRP, FBXW4, NIT2, GSTZ1, TP53INP1, DVL2, MROH8, SAMD15, LRRC28, FBXO2, ZNF32, ABI3BP, H6PD, VSIG10L, CCNO, RAB36, GAB3, COA5, FAM161A, SELENBP1, LMF2, SLC27A1, BOK, SSC4D, ZNF311, OCEL1, ACBD4, ZBED1, HFE, KCTD11, NAGA, ECI1, SLC24A1, GYS1, THBS4, MAN1C1, CCNE2, TSPAN11, NUSAP1, SPAG8, FGFR3, GDAP1, PTPRB, EFCC1, FER1L5, CABP4, TMEM107, SLC16A13, MUC1, MORN1, TLE6, BMF, SRGAP3, ZNF517, ELAC1, BCAN, P2RX6, MMP24OS, TP53I3, TAF15, PKD2, AK9, MOB3B, RABL2B, TRAPPC5, SPATA31H1, STOX1, TSPAN6, TXNIP, GDF11, RASGRF1, UCP2, VIPR2, SMIM14, ZC3H6, ARMCX5-GPRASP2, NIM1K, METTL27, SMPDL3A, GMPR, NDUFAF3, ASB16, LYRM9, RRM2, CHRNB1, CCT6B, ZBED3, TCN2, GINS4, UBE2QL1, CCDC159, PPM1M, HLA-F, STRA6, CERS5, TLCD1, LRRC20, REXO5, B9D1, CSPG5, HGSNAT, MB, NRBP2, DLK2, CCS, TSNAXIP1, CYB561D1, MCEE, ZMYND10, SERHL2, APLF, TMEM254, ZBTB25, SLC26A1, PIGV, UFSP1, ICOSLG, LRRC75A, TMEM187, GALNT12, ADAM22, PYROXD2, PIGP, TEKTIP1, ZNF821, LCA5L, TIMELESS, ZDHHC24, SHC4, ID4, NT5M, DMAC2L, TMEM129, LRRC73, NEB, PCLO, DBP, MXRA5, NUDT8, LDLRAD4, PYCR3, SPAG4, GLB1L, TRIM45, ARHGAP4, FPR3, SPATA9, SRBD1, ARPIN, PSMB10, RPS6KA2, EPM2A, RALGPS1, REEP2, PCED1A, ODAD4, SLC12A7, CFAP418, METTL25, RGL3, RTL10, DAPP1, SMAD9, PSKH1, C2CD4C, MAST1, DLX3, BAMBI, PPP1R3E, FKBP2, STK4, ADRB2, CFAP157, PPCS, ORAI3, ST6GALNAC3, UCN2, PARM1, SLC18B1, GRHL1, TXNDC16, SPRY3, IL12RB1, GAA, ACOT11, NUDT18, TRNAU1AP, PNRC1, MEGF6, DBNL, RASL11A, RABL2A, KATNAL2, NOTCH4, TMSB15B, RFXANK, NEK11, PLB1, GALK1, RETSAT, ZNF846, PARP12, DHRS1, ARSA, TNFSF13, ZBTB47, KCNK6, B3GALT9, NAGS, PLA2G12A, RGS5, AKAP5, ETHE1, NECAB3, SFXN2, HOOK2, FAM13C, PTK2B, LEKR1, FIBCD1, ZNF324B, ABHD11, PSMB8, GGCX, FUT2, IPO9, RAB9B, PELI3, MXD3, DHRS4L2, GSDME, ZDHHC2, C2orf92, KLHL24, TMEM256, EFR3B, ZNF19, BBOF1, LRP11, MTURN, ADGRF3, PIGZ, ZNF471, TMEM117, ZNF583, PRRT3, LIAT1, PAQR4, CAPS2, PRAF2, MBLAC1, ZNF879, DLG2, FRMD4B, ZNF345, SEMA5A, ZNF852, SLC22A4, THTPA, BIVM, ACTR1B, CRPPA, ZRANB2, PADI3, GABPB2, PIGQ, SLC33A1, MMP19, ANAPC7, SLC25A10, FOLR1, TLE2, ATG16L2, ACP2, ABCA7, ACSM3, C15orf40, NKD2, PIGF, PALM, FAM227B, XNDC1N, ZBTB26, ACTA2, IZUMO4, PLCD1, RAB26, PTPRN, EML6, LRRC37A3, FAM86B1, ADAMTS2, KCNN3, ADAMTSL4, HES7, BBS2, SYNDIG1, CDKN1A, TMEM150A, EFCAB6, ZNF775, SIAE, ABCA5, MEIS3, FANCL, CYP7B1, TMEM37, ZNF554, ELFN2, TMEM52B, P2RX4, YPEL3, C14orf132, IL21R, ENHO, TMTC4, ZNF575, TIGD2, CARF, CYS1, FAAP100, SLC67A1, TP53I11, SLC33A2, CA11, CAT, CTNNBIP1, ZNF672, TPK1, GGPS1, D2HGDH, KREMEN2, DPY19L3, LRRCC1, MAFB, DONSON, INCA1, CREB3L4, C1RL, C10orf143, SPATA24, ETFBKMT, IDNK, HAUS3, USP51, NMRK1, USP27X, CALHM5, MCOLN3, NUDT10, PABIR3, TMEM63C, LRRC15, ID2, KIAA0825, PHF7, ACSS1, EXOC3L1, NREP, DHRS4, EBF4, CNPY4, C5, LYNX1, FUCA1, C20orf144, SHC2, CCDC33, SLC25A35, AGA, CCDC171, PYGO2, MTHFR, RDM1, DNASE1L1, SLA, SUMF2, HOXA13, PCSK6, CYP4V2, ADAM11, MLC1, IDUA, MAPDA, KLHDC2, ERMAP, SEMA6D, PAPSS1, AARS2, RHPN1, ZFP62, HOMEZ, DCAF16, ABAT, CHRM4, CENPI, COPZ2, GPRASP1, TINF2, DACT3, HSD17B8, MXRA8, HGH1, NIT1, OASL, HMGCL, C1orf53, ITGA8, XPC, DLX2, CCDC71, C18orf32, EFCAB11, HACL1, CUL7, AKR1A1, CFAP44, MAP7D2, HDHD2, CDH15, LAMB4, TRMT9B, SMIM11, COLEC10, ZNF713, C5orf24, DOCK1, ASRGL1, SCN3A, REX1BD, KRCC1, PBXIP1, ATP8A1, PMEL, TTLL1, LMF1, NXPH3, ACCS, NATD1, ENOX2, TMEM276, RAB40A, GLIPR2, WDR31, SPNS2, YPEL1, FOXO4, CERCAM, C5orf15, KHK, ZNF302, DHFR2, FCGRT, CDCA7, MIMS2, RARRES1, SPATA6, CDK5R2, PCK2, ANKHD1-EIF4EBP3, DMBX1, GPR39, PXMP4, FBXW10B, FRAT1, HES4, NANOS1, HINT2, MVD, HLA-DMB, ABHD14B, JOSD2, SLC7A7, ANO7, TSPAN10, ALDH3A1, SEMA6C, MTG1, TP53INP2, CCDC40, ATOH8, PCED1B, SAMD11, CRYL1, SBK1, RASGRF2, GAMT, MPI, TMEM106A, DPY19L2, CCDC191, CHURC1, FAM149B1, SLFN5, CACFD1, PGGHG, TMEM53, PFKL, BTBD8, EFHD1, TRIOBP, MASP1, TMEM141, TXNRD3
Column: 41598_2024_54707_MOESM21_ESM.xlsx-Part_G-name

Genes (127): IL18, OTUB1, SOX6, C3AR1, ASGR1, VPS37B, U2AF1, NEIL1, PRPF38B, PPARGC1B, NDUFB11, IL1B, LAG3, TATDN2, CMYA5, TUFM, GREB1, RNF31, PANX2, NOM1, ECHS1, COX8A, SEC13, MAPK11, PRPF3, H2BC5, BAK1, PTX3, SBF1, QRICH1, NUDT17, TAF1D, GNB3, UCN, SGSM3, MRPS24, FAM20B, FEM1A, FDXR, TNIP3, GNAT2, P2RY11, RTN2, GDPD3, CYSTM1, CFAP410, MAPK13, TMED8, C11orf86, PTBP2, QRFP, ADM5, ZIC5, GPX4, NPIPB11, GNB1L, NUDC, RPL27, TMEM171, SUPT6H, LTB4R, EIF4A1, CYP27B1, IRAK2, ATP2A1, MFNG, MAP2K2, KCNJ14, CXCL8, TOR3A, ZBTB7A, GNRH1, NBPF11, ZNF202, H2BC21, TERT, ABCB9, HDAC10, PIAS4, SUN2, FRRS1, GBF1, H2BC12, NAA40, PLEKHS1, TINCR, IL16, MARCHF1, HIPK2, FZD2, PRPF39, SYPL1, H2BC4, CHADL, KLHDC7A, PROCA1, VARS2, SFSWAP, AMH, ICAM1, MYO1B, POMT2, RHBDL1, RUNDC1, APOE, KLHL38, NOP2, CDHR5, ZNF121, TOP3B, RBM17, ZDHHC6, PLXNB2, PILRB, CHKB, AGT, C20orf204, MMP3, TMEM81, SERPINB2, DCAF4L1, TRAF4, GOLGA7B, IFI35, ASNS, LOC730098, LSM1
Column: 41598_2024_54707_MOESM21_ESM.xlsx-Part_H-Ensembl

Genes (126): LSM1, SGSM3, NUDC, CHADL, MYO1B, CYP27B1, TMEM171, SUPT6H, KCNJ14, CFAP410, HIPK2, SBF1, APOE, ATP2A1, PIAS4, NOP2, ASGR1, PTBP2, KLHL38, RBM17, AGT, IFI35, GNRH1, MAP2K2, SUN2, TATDN2, PTX3, NUDT17, C20orf204, NAA40, UCN, AMH, RUNDC1, DCAF4L1, PROCA1, ZNF202, MAPK13, C11orf86, IRAK2, ZDHHC6, ABCB9, C3AR1, CHKB, PRPF39, MARCHF1, OTUB1, GNAT2, CYSTM1, H2BC12, ZIC5, RNF31, TNIP3, ASNS, GDPD3, PILRB, RTN2, TINCR, TMED8, TERT, VARS2, PPARGC1B, NDUFB11, FAM20B, KLHDC7A, GREB1, IL1B, SYPL1, H2BC4, FEM1A, FZD2, RPL27, ZNF121, LAG3, SOX6, GPX4, TUFM, EIF4A1, PLXNB2, TOR3A, TAF1D, ICAM1, TMEM81, GNB1L, H2BC5, U2AF1, POMT2, FRRS1, IL18, CXCL8, COX8A, ECHS1, P2RY11, TOP3B, SFSWAP, CMYA5, NPIPB11, HDAC10, ZBTB7A, GBF1, RHBDL1, MFNG, NEIL1, TRAF4, MAPK11, PRPF38B, NOM1, PANX2, PLEKHS1, MRPS24, GNB3, LTB4R, BAK1, NBPF11, PRPF3, QRFP, H2BC21, IL16, VPS37B, GOLGA7B, FDXR, SERPINB2, SEC13, MMP3, ADM5, QRICH1, CDHR5
Column: 41598_2024_54707_MOESM21_ESM.xlsx-Part_H-name

Paper: PMC10881536
